Source: Rummagene, which extracts columns of genes from supplementary tables. Genes are given as human symbols even where the study used another organism, and not in the table's order.

Genes (98): COL4A1, SERF1A, FBP1, TGFBI, TNFRSF1B, SPHK1, CDK15, ZFHX2, TMEM121B, CYP2S1, ANK1, PRLHR, P2RY6, NTNG2, BICDL1, CSDC2, MGLL, GXYLT2, CNTNAP2, DTX1, ST18, RALYL, NEK6, ABCG1, AMER3, RIOK3, NKX6-1, GJC2, VIP, AKNA, CDH4, TRIQK, TYRP1, CDIN1, ABCC9, TIGAR, MYT1, LRRK2, SYT7, RFLNB, GSG1L, COL1A1, CSF1, DIO3, FAH, COXFA4L2, ECEL1, TMEM45B, RWDD3, SPOCK3, SLC16A9, FMOD, PTGS1, ADAM19, PPP1R3F, MAP3K9, P2RX7, USP46, DIRAS2, DBNDD2, TMEM130, IGFBP7, ENTPD3, SPOPL, ITPR3, RGS9, DCLK3, KLRG2, OAS1, PRKAR1B, COL6A6, SEMA5A, LRRC4C, TSPAN8, VEGFD, GOLGA4, TGFBR2, SST, SFT2D1, HS3ST3A1, AFAP1L1, CREB5, UNC5D, SCN1A, TMEM45A, SLC7A11, PDE4D, ZDHHC20, NALF2, SAMD4A, TRIM6, A2M, BHLHE41, FGF19, DTNA, ANKRD29, SLC1A3, KCNH4
Column: mmc2.pdf-86-ENSG00000235750
Caption: Multimedia component 2

Genes (97): TGFBR2, HS3ST3A1, DTX1, VIP, FGF19, DIO3, NKX6-1, PRLHR, CNTNAP2, SYT7, UNC5D, TYRP1, A2M, ABCG1, NTNG2, SST, SLC7A11, SPOPL, AFAP1L1, ECEL1, USP46, SPHK1, GXYLT2, TGFBI, SLC1A3, PTGS1, AKNA, DCLK3, ADAM19, RGS9, MYT1, COL4A1, ABCC9, CSDC2, AMER3, DTNA, RNF5, SERF1A, CSF1, NEK6, SPOCK3, TRIM6, ZFHX2, COL6A6, TMEM130, VEGFD, SLC16A9, SCN1A, OAS1, ENTPD3, GJC2, DIRAS2, ANKRD29, CDIN1, TIGAR, TMEM121B, KLRG2, MAP3K9, TSPAN8, COL1A1, ST18, SAMD4A, LRRC4C, PDE4D, ZDHHC20, ITPR3, IGFBP7, SFT2D1, SEMA5A, NALF2, CDK15, PPP1R3F, RIOK3, FAH, GOLGA4, FMOD, BHLHE41, GSG1L, DBNDD2, CREB5, BICDL1, MGLL, P2RY6, TNFRSF1B, COXFA4L2, TMEM45B, RALYL, RFLNB, FBP1, CDH4, P2RX7, RWDD3, ANK1, CYP2S1, LRRK2, TRIQK, TMEM45A
Column: mmc2.pdf-86-KIAA0040
Caption: Multimedia component 2

Genes (86): CD5, CDX1, LAYN, GRIN1, NRTN, CALY, DACH1, MCHR1, DHRS2, SCGN, SLC7A8, CXCR4, CLCN4, NIPAL4, LTBP2, STARD8, FGF20, CHRM1, LRRC4, GPR3, GLRX, SLC43A2, GNG3, TGFB1, MSC, MSH5, MTUS2, AKR1C1, KCNAB1, GREB1L, IRX6, MYCL, PRKCH, GLT1D1, NEDD9, SEMA4A, GAS7, TGM2, ADA2, ZBTB7C, ADCYAP1, PDE11A, ARHGAP18, XPNPEP2, PTGIR, SDSL, C1QTNF1, GSDME, CRYBG3, CNTN3, IQGAP2, EVA1A, LRP1B, GPR155, MICAL2, REEP6, SEC61A2, LIPJ, ABLIM2, ACTA2, B3GAT2, NKX2-5, DBX1, CA12, RNASE4, SCN2B, COL6A3, TLCD4, CRYBB2, CAV1, PALM3, PGAM2, AMN, CARTPT, DKK2, CHRM3, SMPD1, CILP2, ADRA2B, KDELR3, KCNJ12, GP1BB, PPAN-P2RY11, TNXB, UBE2QL1, UPK3BL1
Column: mmc2.pdf-87-ENSG00000249992
Caption: Multimedia component 2

Genes (77): ACP3, WNT8B, CLDN11, SYT3, EGFLAM, LIX1, HAS2, JAG1, SUSD3, CAB39L, NTRK1, VAT1L, DUSP9, FIBIN, NANOS3, RASAL2, TGFB2, SIRPA, KIAA1549L, B3GALT9, RNF103-CHMP3, SRPX, JDP2, NPY2R, HTR4, CUX2, SAMD13, NID2, SLC35F3, FNDC5, HAS3, TMED7-TICAM2, SLC2A12, FOXO1, RGS13, KLHL35, GAREM1, TM4SF4, RAB4B, LRFN2, SPON1, TRIM55, MLPH, FILIP1L, SP5, ANGPTL4, SPRN, HYPK, MT1G, NEUROD1, SOX5, CCDC184, FBLN7, ARHGEF16, ZCCHC12, COPZ2, MTMR11, HPCA, MED12L, DOK3, ICAM5, ACP5, SNAI2, SPATA6, ADAMTSL4, NOTCH2NLA, ATAT1, STON1, KLHL32, KCNG3, SPTB, DOCK10, CCDC110, PCDHGB7, WNT11, LIN7B, PCSK9
Column: mmc2.pdf-88-ENSG00000165879
Caption: Multimedia component 2

Genes (74): DLX5, C1QTNF4, GMPR, KY, TMEM102, BRINP3, PTPRE, GJD3, HAPLN4, MATN2, CADM2, DLX1, FAM110D, ZNF560, LGI1, ITGA2B, ALDH1L1, AKR1C2, IL15, CCNP, CDK3, CHST7, F3, EGFL7, SLC12A5, MDH1B, PROM1, SFRP5, GRHL1, KLHDC8A, SSTR1, TAS2R5, YBX3, BST1, RIN3, CASP4, FGFBP2, RPS10-NUDT3, KCNJ11, H3C6, CHODL, GPER1, SERP2, RAB38, ASB9, RHBDF1, GIPR, FBXL22, CDRT4, MEIOB, CMKLR2, RELB, B3GNT7, ISG15, NCAN, MSX1, TFPI, SMKR1, TRPM2, RASGRP2, LIAT1, NOVA1, COL8A2, C10orf90, APLN, STK32B, SLC37A1, SULT1A1, SSUH2, LRATD2, RPL36A-HNRNPH2, ADM2, TBX1, KRT19
Column: mmc2.pdf-89-ENSG00000196542
Caption: Multimedia component 2

Genes (9): GALNT9, PENK, IGFBP3, EID3, TCEA3, FOS, PROSER2, WNT4, METTL24
Column: mmc2.pdf-90-ENSG00000135116
Caption: Multimedia component 2

Genes (116): MTPN, BLOC1S6, SF3B1, CLDND1, CALD1, ELK3, EIF1AX, G3BP2, SYT1, SFRP1, TTLL12, DDIT3, RBM3, GSTT2B, CBFB, PIK3R3, KLHL13, RHOBTB3, MMP2, UPP1, TDG, CRABP2, CD24, YWHAG, LIN28B, NDRG4, SEMA6D, PLCXD3, TIMP2, MSRB2, NOTCH3, CDC50A, SLC7A5, STC2, ACTA2, PTX3, TSPAN11, PHOX2B, DCAF7, SCD, POLDIP2, ACOT7, H2AZ1, PPP1R15A, SESN2, IGF2, NUCKS1, NR4A1, EPRS1, PTMA, TOP2B, NQO1, FKBP5, ANTXR1, GRK3, ECEL1, MAP6, ABI2, GREB1, AIF1L, SLC7A11, SLC3A2, TUFM, LPAR1, NOTCH2, CHSY1, KLC2, SUMO2, RAP1B, ARHGEF2, ANGPT1, NT5E, ASNS, PRSS12, BGN, HNRNPUL1, LRRN3, MYO1B, DKK1, SLC1A5, GAP43, ATF5, COX5B, RNF187, ATP7A, KCTD20, DNAJC8, TUB, ADAMTS9, CHAC1, AARS1, ARC, TMPO, TMT1A, CEP44, ESRRG, RAD21, AP3M1, ASS1, POLR2C, THY1, KIF3B, TXNDC5, SRP9, PLK2, GNPDA1, TMOD3, PNRC2, PLEKHA6, DMAC2, TRIB3, HMG20A, KIF21A, HMCN2, AKNA, SLC25A6
Column: mmc2.pdf-100-ensembl_gene_id
Caption: Multimedia component 2

Genes (114): CHSY1, EIF1AX, AIF1L, SYT1, G3BP2, CLDND1, RAD21, ESRRG, SF3B1, GAP43, PHOX2B, POLDIP2, TOP2B, HMG20A, COX5B, ACOT7, ACTA2, TSPAN11, SLC7A11, ANGPT1, DNAJC8, ARHGEF2, ASS1, LPAR1, ELK3, MMP11, ARC, THY1, PLK2, SRP9, TTLL12, LRRN3, KLHL13, CDC50A, GSTT2B, AP3M1, DDIT3, ATP7A, AKNA, TMT1A, CRABP2, NOTCH2, MTPN, NDRG4, TIMP2, BGN, ASNS, KLC2, TUB, PTX3, TRIB3, UPP1, ECEL1, XK, TUFM, PPP1R15A, MMP2, PRSS12, EPRS1, DCAF7, PNRC2, TMPO, MYO1B, PLEKHA6, MAP6, SCD, SLC1A5, HNRNPUL1, SLC7A5, TMOD3, PTMA, SLC25A6, DKK1, NQO1, PLCXD3, ANTXR1, IGF2, NOTCH3, CALD1, NT5E, KCTD20, TDG, LIN28B, CD24, GNPDA1, RAP1B, POLR2C, HMCN2, SFRP1, CEP44, RBM3, SESN2, NR4A1, MSRB2, RHOBTB3, GREB1, ATF5, STC2, H2AZ1, SLC3A2, KIF21A, ABI2, TXNDC5, FKBP5, RNF187, SUMO2, BLOC1S6, KIF3B, DMAC2, SEMA6D, CBFB, GRK3, PIK3R3, AARS1
Column: mmc2.pdf-100-Gene_Name
Caption: Multimedia component 2

Genes (119): DBH, TAF9B, FSTL1, ZMIZ1, PCOLCE, CEBPG, HPRT1, PXYLP1, ZIC2, RCN1, EFEMP2, FOSL1, POLR1F, GSTA4, S100A11, ARL4C, MARS1, EDEM1, SLC35B2, TCF3, DLK1, MARCHF6, TIMP3, SEC31A, EEPD1, IFT70B, PHOX2A, LITAF, ATF4, IFRD1, PLS3, STAG2, INSM2, ATF3, GPBP1L1, RARG, ZFAND6, RAB6A, PITPNB, KITLG, RPL23, NFIB, CDC42SE2, SARS1, PDLIM5, CBL, ANKRD44, RHOB, CDK2, RAB13, EPDR1, GMFB, PELI2, ARL8B, MSMO1, YARS1, SHD, DHX9, EIF1, NUDT21, PDGFRB, FGFRL1, GCH1, FOCAD, SULF2, MXRA7, PDIA4, PTK2, UHRF1, TCF12, DUSP3, PTPRF, SLC71A2, SLC29A4, DPP6, WIPF1, DCTPP1, TCEA1, GARNL3, NIPSNAP2, FRZB, USP39, C7, DHCR24, RARB, CDH24, CAND1, ANKRD11, ADM2, SEC22B, MYH9, SCHIP1, SLC7A2, SHMT2, HINT1, RBPJ, ARRB1, ARCN1, NDRG3, DIPK1B, PTPRS, MYLK3, PTBP1, OSBPL8, PDXP, DUSP6, CTDSP2, KRAS, NAE1, STAC, ECI2, PALD1, FRMD6, TRIL, CHRNA3, NDUFB5, HEY1, NAB1, NYNRIN
Column: mmc2.pdf-101-ENSG00000101098
Caption: Multimedia component 2

Genes (116): TCF3, NFIB, SCHIP1, PTK2, GPBP1L1, ARCN1, DLK1, CDC42SE2, GARNL3, INSM2, SHMT2, TAF9B, NAB1, DHX9, CDK2, ATF4, USP39, PDIA4, EPDR1, SEC31A, PTPRF, SLC7A2, FRZB, GSTA4, FRMD6, OSBPL8, GCH1, PXYLP1, HPRT1, ZFAND6, ZMIZ1, RARG, CTDSP2, IFRD1, RCN1, KRAS, EFEMP2, PLS3, EDEM1, YARS1, PELI2, RARB, RAB6A, STAG2, DUSP6, ZIC2, RPL23, CHRNA3, MSMO1, FSTL1, CBL, NUDT21, PTBP1, MYLK3, KITLG, WIPF1, CAND1, GMFB, FOCAD, PCOLCE, SLC29A4, NIPSNAP2, STAC, ECI2, SULF2, PHOX2A, ADM2, PDGFRB, TCEA1, PDXP, NDUFB5, DPP6, LITAF, MARS1, NAE1, S100A11, DIPK1B, SHD, EIF1, FOSL1, DBH, UHRF1, PALD1, ARRB1, PTPRS, FGFRL1, TRIL, NYNRIN, ANKRD44, ARL4C, TCF12, SLC35B2, RAB13, ATF3, RBPJ, PDLIM5, DHCR24, EEPD1, RHOB, DCTPP1, ANKRD11, PITPNB, DUSP3, TIMP3, SLC71A2, HINT1, MYH9, CDH24, SARS1, MARCHF6, MXRA7, ARL8B, C7, CEBPG, POLR1F, NDRG3
Column: mmc2.pdf-101-RIMS4
Caption: Multimedia component 2

Genes (117): CPXM1, DENR, SMARCA1, ASTN2, COXFA4L2, TSC22D1, MYRF, MTHFD2, NNAT, DHX36, MOGS, TRIM41, KLHL35, AEBP1, SEMA5A, LBX2, UNC119B, ASAP3, DIMT1, STARD4, PHGDH, UNC5A, ZC3H14, PAK1, ANXA6, MAP1B, SIPA1L2, NNT, CHEK1, PTPN9, CHST14, TLX2, DNAJC6, EMC4, CPVL, ISLR2, CCDC74B, GAS7, VEGFA, HMMR, HACD3, VPS35, MDFI, XPR1, ODAD4, DGAT2, DNAJC10, IER2, DPYSL4, BRD7, NR4A3, EPB41L5, LPCAT2, ATL3, RHOBTB2, DHTKD1, CX3CL1, SPATS2, HSPA5, MED1, MAP1A, GTF2A2, RGS16, NACC1, CDC42, PRKAR2B, C2CD2L, AKIRIN1, TGFBI, TWSG1, BASP1, CTSC, FXYD6, PTN, MAGI3, PFKFB3, ST3GAL4, RAPGEF4, RBM38, RPS6KA6, PRDX2, SLC25A1, SLC39A10, GLIPR2, HAS2, KLF2, KNTC1, OSCP1, RD3, INF2, UNC5B, STK17B, GLUL, NUDT3, ARHGAP19, SYT13, KANK2, ZNF618, RBMS3, MARCKS, HNRNPH2, NALF1, SYT11, SCUBE1, CHD3, LONP1, CARS1, UCP2, PKIA, HNRNPA3, TXNDC15, MYLK, AFMID, ZNF207, JPT1, TMEM119, SLCO4A1
Column: mmc2.pdf-102-ENSG00000196182
Caption: Multimedia component 2

Genes (115): DCHS1, PAPOLA, TFAP2B, HSDL1, MAGED2, MAPRE3, MSH2, MOXD1, SRC, TP53BP2, FLNC, SLC11A2, RAB8B, RBL1, HSPG2, JUN, TBC1D9B, TXN, NEFH, CFAP251, RAF1, PDIA3, ABLIM1, GNAI3, TAGLN2, ATG3, CAVIN1, TUG1, RLIM, WDR54, EBF3, ACTR3, DNAJC1, PRKG1, EMP2, PTPRC, RARRES2, DUSP7, CYSTM1, GLCCI1, FARP1, LTBP3, RFWD3, KDM5B, DHCR7, SEPTIN11, ACSS2, TBL1XR1, ODC1, ACER3, ODF2, HYAL2, IDH2, CORIN, BMPR1B, GTF3C5, IFT57, ITGA2, KCNK10, MPZL1, ADCYAP1R1, CLBA1, TMEM33, FBXO8, ST13, ZEB1, PNN, PTPRR, CNOT6, HSPA4L, DUSP4, QKI, MCAM, CAPN1, NOL3, ADAMTS19, IREB2, PTPRH, MGP, H3-3A, MTHFD1, BOC, LRFN4, ADIPOR2, CALR, B3GALNT1, PRKAB2, FZD7, PCBP1, SGK1, PCSK1, AFF4, SAMD4B, NFRKB, DAZAP2, STMN4, PLPPR4, FKBP9, WTAP, ATP8B2, IL17RD, KCTD3, CCDC3, FOXC1, MBTPS1, NIPA1, LUM, PPTC7, ZNF473, CNTFR, ULBP1, FERMT2, CORO1C, GID8, TMEM98
Column: mmc2.pdf-103-ENSG00000116741
Caption: Multimedia component 2

Genes (111): CNTFR, RAF1, GLCCI1, FBXO8, PNN, PTPRC, HYAL2, FZD7, DAZAP2, TAGLN2, ACSS2, EMP2, CYSTM1, PTPRH, ATG3, RARRES2, FARP1, AFF4, TMEM98, NOL3, CCDC3, PTPRR, ZEB1, TP53BP2, IREB2, STMN4, HSPG2, GTF3C5, DUSP7, TBL1XR1, ST13, DHCR7, FLNC, CORO1C, BOC, TBC1D9B, PLPPR4, FKBP9, NIPA1, PCBP1, FERMT2, MSH2, JUN, ODF2, ACTR3, PCSK1, PAPOLA, WTAP, KCTD3, IFT57, NEFH, ITGA2, PDIA3, SGK1, FOXC1, GID8, TUG1, SAMD4B, CLBA1, CORIN, EBF3, MOXD1, MGP, ATP8B2, ABLIM1, SEPTIN11, MAGED2, ZNF473, MAPRE3, RLIM, KDM5B, ADIPOR2, TMEM33, ADCYAP1R1, RAB8B, GNAI3, BMPR1B, LTBP3, CALR, TFAP2B, DUSP4, HSDL1, DNAJC1, PRKAB2, RFWD3, LUM, H3-3A, PPTC7, RBL1, DDAH2, PRKG1, CFAP251, IL17RD, MCAM, MPZL1, DCHS1, ODC1, WDR54, ACER3, HSPA4L, CAVIN1, SRC, CAPN1, TXN, NFRKB, ULBP1, IDH2, MBTPS1, SLC11A2, CNOT6, QKI
Column: mmc2.pdf-103-RGS2
Caption: Multimedia component 2

Genes (116): FAM8A1, CD151, SPC24, RNF207, IRAG1, PTPRK, GJC1, ITPRIPL1, SMARCA5, CCDC28A, TMEFF1, CASD1, DLG4, MGAT3, SMAD2, HYOU1, THSD7B, G3BP1, SIKE1, RND3, VCAN, AMMECR1, ATP1A3, TPBG, CBX1, GOLGA4, CORO2B, NEFL, BMI1, OAF, ADSS2, SEMA4D, RTL1, OCIAD1, CNTNAP5, SH3D19, OLFM3, AUP1, SHB, ERAP1, DYNLL2, NCOA3, TP53INP2, CPLX1, FAM131A, SOWAHC, MFAP4, MPP1, IQCH, SLC2A3, KLF11, CUL4B, SH3PXD2B, FAM89A, LSAMP, UBTD2, MDGA1, DDX25, PREP, SERPINB8, POR, PHF10, LRRTM1, SYNCRIP, CCNA1, ATCAY, MAP3K1, FLNA, KMT5B, FADS2, ATP9A, LOC102724428, TPBGL, NAPB, EXTL2, C4orf46, SH3BP5, C8orf33, PTGS1, SMO, UBA6, MACROH2A1, C6orf120, XRN2, PDE3B, SEMA3F, VMA21, NUDT11, DNMT3A, LAMA4, TSN, SYNPO, DPH2, PLA2G12A, PRRC1, CMKLR1, RFX7, SCARA3, FBXL16, RBM22, RGS5, HIC2, APLP1, PDIA2, ASF1A, CRABP1, DAPK1, MBD6, GDF15, GPSM1, DKK3, SNX25, DEPDC1B, APBB3, ETNK1, B4GALNT4
Column: mmc2.pdf-104-ENSG00000187678
Caption: Multimedia component 2

Genes (115): MSI2, STMN1, RGS12, CBX5, TNFRSF12A, SYBU, PDK1, DQX1, LRRN1, ATM, MAN1A2, SLC39A4, BTRC, CAPRIN1, NCS1, BHLHE40, SLC26A2, EML4, ERGIC1, SPRYD3, CCDC102A, MXD3, PCLAF, ZFPM2, COA4, ARID3B, ZNF532, PRKN, BRWD3, GRAMD4, APPL2, SH2B3, PLK4, PRSS3, CREM, MINK1, OSTF1, NDST1, KLF7, TENM3, CCNG2, MFAP3L, SMIM15, ABCA2, WDR59, MELTF, ATP6V0D1, PPP1R16A, GPM6B, ARL10, HSP90B1, SCARF2, RTL8C, AP3M2, ELMO1, SCD5, SP3, TLCD3B, EMG1, GINS4, FBXW8, BCAR1, ARHGEF17, SF3B3, PLCB3, FTL, SRSF2, FUBP3, KLHL8, ZNF280C, IPMK, GPBAR1, HOOK3, ATP10D, MRFAP1L2, IER3IP1, TMEM181, ZMYND8, SLC25A29, FAM234A, TCAF1, LRRC27, ANKHD1-EIF4EBP3, PDSS2, SFXN3, HSPB8, ZNF595, SWAP70, SMIM19, ARID1A, SACK1G, PRKAB1, MAPKAPK3, CENPS, RORB, SMAD5, TWIST1, CCP110, PCTP, MKNK2, PHC1, PPP6R1, NUAK1, ADAR, CCND1, INA, RBBP4, CTSV, LRRC8B, ARHGEF28, TSC22D3, MTSS1, SLC16A1, AP5M1, LRP5
Column: mmc2.pdf-105-ENSG00000186642
Caption: Multimedia component 2

Genes (116): LRRC8B, MXD3, NCS1, GPM6B, SCARF2, TCAF1, PCTP, OSTF1, BTRC, ARL10, SMAD5, ABCA2, MSI2, ZFPM2, ARHGEF17, ERGIC1, TENM3, PLK4, SYBU, KLF7, CAPRIN1, FTL, HOOK3, ARID3B, MELTF, EML4, AP5M1, SLC39A4, SWAP70, ZNF595, TNFRSF12A, SP3, TWIST1, GPBAR1, SACK1G, IPMK, SMIM15, COA4, FAM234A, BHLHE40, LRP5, HSPB8, PPP6R1, SPRYD3, HSP90B1, PRKN, ADAR, WDR59, ATM, CHGA, ANKHD1-EIF4EBP3, GRAMD4, SCD5, CCDC102A, SH2B3, INA, FBXW8, KLHL8, ATP10D, CREM, EMG1, ZNF280C, PPP1R16A, ARID1A, RTL8C, MTSS1, SLC26A2, SF3B3, DQX1, MAPKAPK3, MFAP3L, SLC25A29, NUAK1, IER3IP1, FUBP3, BCAR1, PHC1, LRRN1, RBBP4, PDSS2, STMN1, RORB, ATP6V0D1, ARHGEF28, ZNF532, LRRC27, SMIM19, PDK1, LSM14A, TLCD3B, KIF5C, MKNK2, CBX5, SLC16A1, TMEM181, MINK1, CCP110, PCLAF, BRWD3, RGS12, NDST1, SRSF2, CCNG2, PRKAB1, PRSS3, ZMYND8, CTSV, TSC22D3, SFXN3, PLCB3, GINS4, ELMO1, AP3M2, MAN1A2, CCND1, CENPS
Column: mmc2.pdf-105-PDE2A
Caption: Multimedia component 2

Genes (115): SLC25A44, WDR35, PTPN1, PUDP, PKN3, GNL3L, SMAD3, VANGL1, EFNA4, ITPKB, BZW1, AFDN, NECTIN1, ATP2B4, TTC1, CAMK4, LRRC8D, PPM1G, TMEM250, MRE11, INTS14, EEF2K, NDRG2, ADM, COL4A2, NARS1, ITGB8, PPP1R16B, FHOD1, VLDLR, IGFBP4, PAX5, KLHL24, FAM114A2, SLC25A39, FRMD4B, PPP1CB, FZD2, TYRO3, ASAP2, ATG101, DUSP5, CLNS1A, TMEM230, AS3MT, E2F2, TWF1, CISH, MTAP, TAF5, C1R, CARM1, TMEM237, MGAT5B, MAP3K10, ZBTB44, MTURN, NR1H2, ZIC5, BNIP2, SLC25A22, CTNNA1, RAB3IP, GET1, TUBA1A, APOBEC3C, SLC25A23, ME2, DARS1, SIDT2, CNTN1, CHFR, GM2A, MRPL24, NT5DC2, STARD3NL, GOLGA1, STK16, TGS1, OAS3, RPIA, FANCD2, TMEM120A, C14orf132, LRIF1, NPAS2, TTLL3, EVL, CYSLTR2, FAM91A1, LRP6, PLCB4, CHST1, ANAPC7, TFPI2, KDM6B, PTPRB, XYLT1, CAPZA2, SDC4, C1QTNF6, CCND3, ZFYVE21, SPATA2L, ARAP1, EWSR1, ATP13A3, SEPTIN6, EXT1, KIF3C, BAZ1A, FBRS, ADCY3, NEFM, TRIM29
Column: mmc2.pdf-106-ENSG00000163040
Caption: Multimedia component 2

Genes (109): CAPN6, RFK, IFT81, PABIR2, SLC75A1, RIF1, CEP78, TMEM39A, LRRC73, MRPS25, C21orf91, BMAL1, IRF2BP2, RBCK1, MRPS27, SIK1, TEAD3, MARCKSL1, BABAM2, MGAT5, NECAB3, PAPSS1, STRADB, EFNB1, SPATS2L, PRKD3, TAF15, SEC24D, NDUFA11, ANKRD40, RSPH3, APCDD1L, LRRC23, SMYD2, SMARCAD1, COX11, TSPAN5, MSN, CARTPT, EDNRA, NOP53, CDC34, REEP5, KPNA3, TTC3, UBA5, PIAS1, RPS4Y1, RGS3, LIAT1, CKB, CHIC1, CDK16, IGSF8, ERI3, AP2S1, PIP4P2, GOLM2, SLC29A3, NUP188, EIF2S2, ZNF703, HEG1, FADS1, FEZ2, SH3BGRL, DNM1, DENND4C, WDR86, KRIT1, ZMAT3, SH3BP1, CAMKV, PIK3R1, IPPK, STX7, PDLIM1, MATR3, SF1, LRRC42, VSTM4, ROR2, DEDD, TXNRD2, DPCD, MTA3, SNRNP200, PARP3, RAB36, PRMT2IP, TTLL11, ATR, PPM1K, ZC3H7A, MRPL58, YEATS2, DDX6, ATG9B, CPT1A, ARID1B, NAV2, DYNC1LI1, RUMY2, KLHL42, MRPL19, HTATIP2, TLN2, EGLN1, ATAD1
Column: mmc2.pdf-107-ENSG00000171223
Caption: Multimedia component 2

Genes (114): TIGAR, NSMAF, RNF11, TOLLIP, E2F1, TP53INP1, DCN, GAMT, MARCHF4, WLS, PYCR3, GP1BB, TUBB4A, RAB10, ANGPTL2, TSPO, BTF3, NEK6, TNC, SNX9, SEPHS2, FAM43A, KICS2, SNRPA, DLC1, SLC10A4, SMC1B, LONRF2, UBE2L6, STEAP3, TUSC3, TMEM143, PMVK, CALM2, MRRF, RTN4R, PLEKHA3, CEP68, STAG1, MSX1, ENOX1, ANP32E, JAM3, CD302, RNF44, GLS, APLNR, TTYH3, SLC6A6, HDHD2, VMA22, PELI1, LURAP1L, ABCA12, SFXN2, TCHP, NEK7, CDKN2A, TRIM44, PIGM, MYO5A, DSTN, GHITM, NFATC4, NSUN5, PPP6C, ZW10, UBE2V1, TRAPPC9, MAPK8IP1, TRIM67, NEDD8, SH3BP2, ARL6, SRA1, TTC9B, SCAMP5, FOXP1, SETD4, CCDC50, MED27, CHN1, RACK1, TOB1, SSTR2, HSPA14, GTPBP2, ZFAND3, KCNT2, CNP, CXXC5, ADAMTS14, BLOC1S4, ZC2HC1A, TENT5A, GPRASP2, PRKCSH, IGF2R, ZNHIT2, ID1, ME1, TTC38, PCNX1, MYC, LTAP1, CCDC181, ENC1, BCL2L13, RPL28, MFAP3, PDRG1, FAM3C, FRYL, ADAT1
Column: mmc2.pdf-108-ENSG00000082512
Caption: Multimedia component 2

Genes (113): CHST3, FBXO36, ZNF292, CORO1A, MBNL3, MRM3, MEF2D, TOR2A, PCBP3, ONECUT2, PHLDA1, QPCT, USP22, PDS5A, COQ9, PSMD6, TESMIN, ADI1, ST3GAL3, NFE2L1, NBDY, SRSF10, ADCY1, CLMN, STOM, PCBP2, MCOLN1, SNAP91, BEST1, FUNDC2, CCNT1, CENPT, ZNHIT1, BCL11A, LFNG, LAMA5, YDJC, TSSC4, ATG7, RHOBTB1, SLC25A4, RNF14, PPP1R14A, AKT1S1, TYMS, TMCO6, MPHOSPH9, AFG2A, SLC2A13, ABT1, ETV4, EPOR, RUNX1, YPEL1, CHRNB4, LRRC45, UAP1L1, DDRGK1, CCDC137, MXRA8, ARHGAP17, NTAQ1, NCAM2, IDE, EIF4B, CBLL1, TXNIP, SUCO, RPL26, TOP6BL, PSRC1, MEIOB, NDUFC1, KIAA0930, CEP95, MRTFB, ARMCX2, ALDH7A1, NR3C1, NRSN1, PNRC1, BRD3OS, NPW, SRSF3, FAM117B, GPBP1, DPF2, SECISBP2L, PGRMC1, TADA3, SETX, HMGB3, MTCH1, DPY19L3, HRH3, CCDC34, SORCS1, PRTFDC1, TAF1, COPS7A, ZNF875, ALG5, PTPRU, RTF1, THBS3, S1PR3, CLTA, ZFP69B, ADORA1, BRCA1, PLEKHB2, YPEL2, SLF2
Column: mmc2.pdf-109-ENSG00000189056
Caption: Multimedia component 2

Genes (112): PCBP2, MEIOB, SRSF10, TOR2A, EIF4B, DDRGK1, MTCH1, PDS5A, CCDC34, NBDY, TYMS, FUNDC2, TMCO6, CCNT1, MEF2D, NR3C1, ST3GAL3, RNF14, NCAM2, PGRMC1, PHLDA1, CEP95, ZFP69B, CORO1A, TSSC4, YPEL2, EPOR, BEST1, NPW, COPS7A, PSRC1, CCDC137, ALG5, TXNIP, ZNF292, NDUFC1, COQ9, MXRA8, S1PR3, RUNX1, NRSN1, AFG2A, PTPRU, ETV4, CHRNB4, MBNL3, BRD2, MRM3, SORCS1, USP22, DPF2, DPY19L3, CBLL1, QPCT, BCL11A, SECISBP2L, AKT1S1, UAP1L1, CHST3, IDE, TESMIN, TOP6BL, SUCO, ZNF875, CLTA, MPHOSPH9, NTAQ1, HRH3, STOM, KIAA0930, FAM117B, ONECUT2, ARHGAP17, ZNHIT1, ADORA1, CLMN, SETX, CENPT, TAF1, ALDH7A1, HMGB3, FBXO36, GPBP1, ADI1, MRTFB, ATG7, PPP1R14A, PCBP3, TADA3, BRD3OS, PNRC1, SLF2, RHOBTB1, SRSF3, RPL26, LRRC45, SLC25A4, SLC2A13, YDJC, SNAP91, BRCA1, ABT1, THBS3, ARMCX2, PLEKHB2, NFE2L1, YPEL1, PRTFDC1, PSMD6, LAMA5, ADCY1, MCOLN1
Column: mmc2.pdf-109-RELN
Caption: Multimedia component 2

Genes (108): PARP6, NECAP2, CHTOP, FBXO28, KLHDC8B, C1orf52, HIRA, EXOC7, MYADM, TRAPPC1, RUMY4, TIMM17B, ELP6, DNM2, FOXRED2, DHX40, BCKDHB, TAF13, ATP11B, CD68, BCL2L1, DCAF15, UNC13A, LGALS3BP, PACRG, KLF10, BPNT2, PHACTR4, ZCCHC10, HSP90AB1, HP1BP3, ATP6V0A1, EME2, MDH1B, KIF26B, FANCI, COQ8B, LETMD1, ANKMY1, MCM10, SKAP2, NFYC, ZDHHC18, ITPRIPL2, NKIRAS2, GFRA2, TRIP12, KCTD16, PPIL6, MAZ, ATXN10, KLHDC2, TOPORS, GALNT13, DNTTIP1, RPN1, ARL3, METTL9, DDR2, KCNJ8, PRR22, MAT2B, SFT2D1, MAPT, ZNF777, MALL, STK17A, LSS, DMXL1, OLFM2, OPTN, ELOVL4, RBMS2, MRPL2, HSPB1, ZNF410, HYDIN, METTL23, CCAR2, TPD52L2, ASAH1, KLHDC9, LOXL2, CTXN1, THBS1, CCNJL, ZDHHC20, B4GALT6, MYEOV, EDC4, RUMY3, PWWP2B, MRPL23, FGFR2, TPT1, DOC2A, VASN, RNF112, DNA2, FADD, XIAP, WRNIP1, ZMYM3, SIN3A, SHOX2, TECPR2, NUDC, HNRNPU
Column: mmc2.pdf-110-ENSG00000149932
Caption: Multimedia component 2

Genes (100): DDX55, KIAA0753, AGL, ELOVL6, TRIM52, SAR1A, RCAN1, ZNF584, RPS7, PHACTR2, TRAPPC13, RAP2C, CES2, GPAT3, BIRC6, RNPEPL1, MRPS2, SMARCC2, LMO7, ZNF704, SLMAP, NR2C2, RSRP1, ASB6, PSMB4, POLR1D, MAPK7, BRAT1, ANAPC4, BDH2, HDAC6, DYRK1A, LAMP1, ANKRD26, SH3RF3, SUB1, PDAP1, LPXN, TMEM80, BRD9, TRIM6, TMTC3, ZNF436, SCO1, CDR2L, ACOT13, SMG8, KCNIP3, PARP8, ARNT2, HSCB, CSF1, FBXO3, MADD, GRPEL2, RAB22A, PRIMA1, GUF1, GPR85, TMEM203, ENTPD4, IRF2BPL, PIANP, ARHGAP24, TMEM35A, SRGAP1, TRIM62, TASOR2, DLX2, SFXN5, TUBB4B, ATG9A, HINT2, PCDH15, AMBRA1, ACY1, DIAPH2, RAP1GDS1, PRSS27, SLC2A4, CHMP1A, GADD45B, ZNF677, RAB11B, NKAIN1, LEPROT, ANKRD45, NLE1, CRELD2, PAM16, INHBC, ATP6V1H, INCENP, CAMK2N1, KIF27, CCNE1, CTDNEP1, ZNF227, PRSS53, TCF7
Column: mmc2.pdf-111-ENSG00000176624
Caption: Multimedia component 2

Genes (110): PTPRE, GAS1, ICAM3, FOXK1, NCAPD3, SNED1, PPIP5K2, SRM, IFT88, DDA1, OSBPL9, HLTF, RRP1B, GCA, PATZ1, VEGFC, SUMO3, GORASP1, ATP5F1A, IPO11, CNN3, LHX2, SPATA20, HDHD3, RASA3, PTP4A1, ATP6V1D, IGFBP3, KDM5D, RANBP6, HMGN3, MRPL16, IMMP1L, RBPMS, ADD3, SCYL2, YPEL3, ZNF25, CRMP1, BUD23, GNB5, ZNF460, RAB42, DYNLT3, PAPPA, PIGO, ATP13A1, BIRC5, WDR90, DEPDC5, CCDC82, ADCK1, WDR44, CCDC40, UTP20, SRSF5, LZTS2, NCK2, FASTKD4, HNMT, NPIPB2, FAM221A, EAF1, BRSK1, HSPE1, LSM7, FLRT3, CNPY4, PRKCD, TPP1, INTS6, ASPHD2, ROGDI, VAPA, XPO6, SGIP1, HS3ST5, LYRM9, PDPK1, AK2, PIGF, EIF2B1, NAMPT, MSL3, TMEM132E, ZNF302, GPC3, CDCA7, STX10, NET1, ZNF408, BAZ2B, PCNX3, EXOC6, CBX3, ABHD17A, ZNF638, ID3, TMEM167B, RNF227, SLC39A8, TBKBP1, RPS4X, HAGHL, NFX1, PEX39, KIF5B, SPTSSB, ZNF34, MACROD1
Column: mmc2.pdf-112-ENSG00000183684
Caption: Multimedia component 2

Genes (99): RPRD1A, STX8, SLC35H1, TRIM46, CENPX, NEK8, FBXO17, DUSP22, KLRG1, LPAR3, RNASEH1, ZFR2, TMEM116, RAN, ABHD14A, AFTPH, INTS13, PABPC4L, RFXANK, MLLT3, LYRM4, TRAF3, ARMCX5, CLP1, OVCA2, COG7, CORO7, TST, ZNF773, HCFC1R1, MGLL, ZNF226, CCT2, LTBP1, LDLRAP1, MCUR1, PHLPP2, RBM42, FSD1L, NOP2, CTNNBL1, TECR, PNPLA3, UBR3, EPB41L3, HCFC1, GRIK2, TUBG2, NECAB1, ZNF414, HTN3, IARS2, ATXN7L2, TMEM234, CRIM1, VOPP1, KCNAB2, SDCCAG8, CYP20A1, PRTG, SHANK3, MTG2, PREPL, LOX, NAA40, ABCA3, STRN4, BEND5, MSANTD3, MTFP1, C19orf38, GAREM1, TK1, FTO, SLC4A1AP, MDH2, GTSE1, PLCE1, MAPKBP1, TTC33, ROR1, BTF3L4, SLC35D2, ZBTB42, ADAM23, ZNF445, ORC3, SERPING1, RPA2, TAF8, MAMSTR, EXOC4, DYM, LRRC7, SERPINE2, SMG9, CAMK1, PPM1N, DDX46
Column: mmc2.pdf-113-ENSG00000256061
Caption: Multimedia component 2

Genes (100): EGR1, PTPRA, FBXL19, LRP4, BRF1, OPRD1, MAN1B1, SNX15, NPY, CPSF7, BTN3A1, COPG1, DENND5A, THRA, ADPRS, FKBP11, SYNGR2, METTL4, MCAT, FGD6, ZNF10, ANKDD1A, GALK1, SKIC8, CNOT6L, KCTD12, IL20RA, TATDN1, KLHL26, FGF14, C11orf98, ATXN2, NFKBIA, SMAP1, BCORL1, PPID, MAGEE1, ITPR2, CFAP97, POMT1, CHODL, PIP4K2A, SNRK, RAD54L2, CHAF1B, ZNF506, UCK1, TUSC2, PRKCI, ZNHIT6, HNRNPA1L3, CFAP119, LSR, AK7, SEC61G, GARRE1, FBXL20, EPN1, CHAMP1, MED12, LGMN, PIGB, B9D2, CUL1, FAM13C, NPB, LAMTOR4, NFASC, SETD9, HOXD11, ARNT, CHML, PLEKHG2, DCUN1D5, ING5, PHIP, GMEB2, HDAC4, SPSB4, ETV6, STAMBPL1, GRM7, KIAA0408, METTL17, GK, KHDC1, KATNAL2, NUP62, PDCD2L, TSPAN2, HBEGF, TTC17, GSTZ1, ADH5, SMC3, DGCR2, PRKAG2, DCLRE1A, COL5A2, MAN1A1
Column: mmc2.pdf-114-ENSG00000231908
Caption: Multimedia component 2

Genes (13): DDX21, KIF1B, NUSAP1, GSKIP, ZC3H8, TTL, PIN4, GDAP1, ZNF880, JADE2, CHCHD10, DHPS, UBTD1
Column: mmc2.pdf-115-ENSG00000132669
Caption: Multimedia component 2

Genes (15): ZC3H8, GTF2H4, ZNF880, UBTD1, GDAP1, JADE2, PIN4, GSKIP, CHCHD10, DDX21, LSM2, TTL, NUSAP1, DHPS, KIF1B
Column: mmc2.pdf-115-RIN2
Caption: Multimedia component 2

Paper: PMC10311050 (part 3 of 3)
